Paper: PMC8088646 (part 1 of 2)
Source: Rummagene, which extracts columns of genes from supplementary tables. Genes are given as human symbols even where the study used another organism, and not in the table's order.

Column: 13148_2021_1081_MOESM1_ESM.xlsx-ST3-Unnamed_1
Caption: the proportional WCCs of each sample, and the results were included as Additional file **1**  Additional file 1. Supplementary Tables
Genes (1870): AADACL3, AATF, ABCA4, ABCB5, ABCC1, ABCC4, ABCC6, ABCG1, ABHD5, ABI3, ABLIM1, ABLIM2, ABLIM3, ABTB1, ACAD8, ACAP3, ACIN1, ACOXL, ACSF2, ACSS1, ACSS2, ACTN1, ACTN4, ACVR1B, ACY3, ADAM19, ADAM8, ADAMTS1, ADAMTS14, ADAMTS4, ADAMTS6, ADAP1, ADCY2, ADCY9, ADD3, ADGB, ADGRA3, ADGRD1, ADGRF5, ADGRG1, ADGRV1, ADH1A, ADM5, ADNP, ADORA2A, ADRA1B, ADTRP, AFAP1L2, AFF3, AFG1L, AGBL4, AGFG2, AGO2, AGPAT4, AGTR1, AGTRAP, AGXT, AHCYL1, AHCYL2, AHI1, AIF1, AIM2, AKAP13, AKNA, AKR1A1, AKR1D1, ALAS1, ALDH3B1, ALK, ALOX12B, ALPL, AMOTL1, AMPD3, AMPH, ANGPTL8, ANKFN1, ANKFY1, ANKH, ANKRD11, ANKRD12, ANKRD13A, ANKRD22, ANKRD44, ANKRD55, ANKRD62, ANO10, ANO2, ANTXR1, ANXA11, ANXA5, ANXA6, AOC2, AOPEP, AP2A2, APBB1IP, APCDD1L, APOBEC2, APOBEC3B, APOBEC3D, APOBEC3G, ARHGAP15, ARHGAP22, ARHGAP24, ARHGAP25, ARHGAP26, ARHGAP45, ARHGEF10, ARHGEF10L, ARHGEF2, ARHGEF3, ARHGEF38, ARHGEF7, ARID1A, ARID1B, ARID3A, ARID5A, ARID5B, ARMC2, ARMC8, ARMH3, ARRDC2, ARSB, ARSG, ASAP2, ASB8, ASPH, ASRGL1, ASXL2, ATAD1, ATG14, ATG16L2, ATG5, ATIC, ATP10A, ATP10D, ATP11A, ATP13A5, ATP2B2, ATP2B4, ATP6V0E1, ATP6V1H, ATP8A1, ATP9A, ATP9B, ATRN, ATXN1, ATXN7, ATXN7L1, AUTS2, AVEN, AVIL, AXIN1, B2M, B3GNT7, B4GALT5, B4GALT6, BAALC, BAAT, BABAM2, BACH2, BANK1, BANP, BATF, BBS9, BCAP29, BCAR3, BCAS1, BCKDK, BCL2, BCL9, BDKRB1, BFSP2, BICDL1, BICRA, BID, BLK, BMAL1, BOC, BPGM, BPIFB4, BRD1, BRDT, BRI3, BRSK2, BSN, BTBD9, BTLA, BTN3A3, C10orf105, C16orf54, C19orf12, C1GALT1, C1QTNF6, C1orf21, C20orf141, C22orf39, C5AR2, CABLES1, CACNA1C, CACNA1D, CACNA2D2, CACNA2D4, CACNB2, CADM3, CALD1, CALN1, CALR, CAMK1D, CAMK2A, CAMK2B, CAMK4, CAMKK1, CAMSAP1, CAMSAP3, CAMTA1, CANX, CAPN12, CAPN2, CARD11, CARS1, CASP6, CASP7, CASP8AP2, CASS4, CAT, CATSPERB, CATSPERE, CBFA2T2, CBFA2T3, CBFB, CBLB, CBS, CCDC12, CCDC14, CCDC146, CCDC191, CCDC33, CCDC57, CCDC62, CCDC7, CCDC73, CCDC88C, CCL18, CCL26, CCL27, CCNA1, CCNJL, CCR5, CCR6, CCR7, CCR8, CCT8L2, CD180, CD19, CD2, CD247, CD248, CD27, CD300LG, CD4, CD44, CD5, CD58, CD6, CD70, CD79A, CD81, CD82, CD9, CD96, CDA, CDC25B, CDC40, CDC42SE2, CDC7, CDH13, CDH23, CDK14, CDK5RAP1, CDK5RAP2, CDK6, CDKAL1, CDO1, CDYL2, CELA2A, CELF2, CEP135, CEP250, CEP41, CEP85L, CFAP20DC, CFAP210, CFAP251, CFAP299, CFAP57, CFAP77, CFAP92, CGNL1, CHAMP1, CHCHD6, CHD2, CHD6, CHD9, CHI3L2, CHLSN, CHST14, CHSY1, CIAO1, CILK1, CIT, CKMT2, CLCA4, CLDN14, CLDN16, CLDN24, CLEC16A, CLEC2D, CLIC5, CLIP1, CLMN, CLMP, CLNK, CLPTM1L, CLRN1, CMKLR1, CMTM5, CMTM7, CNOT9, CNP, CNST, CNTNAP2, COA1, COL22A1, COL6A5, COLQ, COP1, COPG1, CORO1A, CORO1B, CORO2B, CORO7-PAM16, COX10, COX4I2, CP, CPA3, CPAMD8, CPLX2, CPN1, CPNE4, CPNE7, CPT1A, CR2, CRACD, CRACR2A, CRAMP1, CRB1, CREB1, CREM, CRISP3, CRISPLD2, CRTAC1, CRY2, CSAD, CSF2RB, CSGALNACT1, CSK, CSMD2, CSNK1G3, CSRNP3, CSRP3, CTBP2, CTCF, CTDSPL, CTIF, CTNND2, CTSG, CTTNBP2, CTU2, CUBN, CUTA, CWC25, CWF19L1, CX3CR1, CXCL5, CXCR5, CXCR6, CXXC1, CYB561A3, CYFIP1, CYFIP2, CYRIA, CYRIB, CYTH1, CYTH2, CYTH3, CYTH4, CYTIP, D2HGDH, DAB1, DAD1, DAPL1, DCANP1, DCBLD1, DCN, DCPS, DCTN1, DCTN2, DCTN5, DDAH1, DDX19B, DDX60L, DENND10, DENND2B, DENND2D, DENND3, DENND5B, DEPDC1B, DGKA, DGKD, DGKG, DHODH, DHRS4L2, DHTKD1, DHX16, DHX35, DIABLO, DIAPH3, DIDO1, DIP2C, DLG5, DLGAP1, DLGAP4, DNAAF9, DNAH10, DNAH6, DNAI2, DNAI7, DNAJB14, DNAJC1, DNM2, DNTT, DOCK1, DOCK10, DOCK5, DOCK8, DOK2, DPP3, DPP4, DPYSL2, DPYSL3, DRC11, DSCAML1, DST, DSTN, DTL, DTNA, DTX1, DTX3, DUS2, DUSP16, DYM, DYNAP, DYRK1A, DYSF, E2F1, EBF1, EBF4, EBPL, ECI1, EDARADD, EDDM3B, EEPD1, EFCAB12, EFEMP2, EFNA5, EFR3A, EFR3B, EHD2, EHF, EIF2A, EIF3J, EIF4G3, ELAVL1, ELFN2, ELK3, ELOF1, ELOVL5, ELP3, EMB, EML1, EML4, ENPP2, ENPP6, ENTR1, EP400, EPB41, EPG5, EPHA2, EPHA4, EPHB2, EPS15L1, EPS8, EPS8L3, ERAP2, ERG, ERICH6B, ERN1, ERP27, ERP44, ESD, ESR1, ESRRB, ETS1, EVA1C, EVL, EXD3, EXOC1, EXOC2, EXOC3, EXOC4, EXT1, EYA3, FAH, FAM107B, FAM111A, FAM117A, FAM149B1, FAM167A, FAM174B, FAM194C, FAM20A, FAM47E, FAM53B, FANCA, FANCM, FARP2, FARS2, FASLG, FAT3, FBRSL1, FBXO32, FBXO34, FBXO36, FBXW7, FCER2, FCHO1, FCMR, FCRL1, FCRL2, FCRL3, FCRLA, FDX1, FECH, FEV, FGD3, FGD4, FGD5, FGFR4, FGGY, FHAD1, FHIT, FIBP, FILIP1L, FKBP1A, FKBP5, FLCN, FLI1, FLNC, FLOT1, FLT1, FLVCR2, FLYWCH1, FLYWCH2, FMN1, FMNL2, FMNL3, FMO1, FNBP1, FNDC3B, FOXK1, FOXN3, FOXO1, FOXP1, FPR3, FRAS1, FRMD4B, FRMD6, FRS2, FSD2, FSIP1, FSTL1, FUT3, FUT8, FXYD1, FXYD4, FYCO1, FYN, FZR1, G0S2, G6PC1, GAB1, GAB2, GABBR2, GALK2, GALNT14, GALNT16, GALNT18, GALNT2, GAN, GARRE1, GAS7, GATA3, GCNT1, GCNT2, GET4, GFI1, GFOD1, GGA3, GGACT, GIMAP8, GLB1, GLI2, GLIPR2, GLIS1, GLRX3, GLT1D1, GMDS, GNA13, GNAQ, GNG12, GNG2, GNG7, GNGT2, GNLY, GNPTAB, GOLPH3, GPAT4, GPATCH2, GPATCH8, GPBP1, GPLD1, GPR132, GPR156, GPR15LG, GPR171, GPR176, GPR183, GPR68, GPRIN2, GPRIN3, GPT2, GPX4, GRAMD4, GRB10, GRB2, GRHL2, GRHL3, GRIK4, GRK6, GRM4, GSAP, GSK3B, GTF3C1, GUCY2C, GUCY2D, GXYLT1, GZMB, HACE1, HADH, HAVCR1, HAVCR2, HDAC1, HDAC4, HDLBP, HECA, HECW1, HECW2, HEMK1, HERC1, HERPUD1, HEXA, HFE, HHAT, HIBCH, HIF1A, HIF3A, HIP1, HIPK2, HIPK4, HIVEP1, HIVEP2, HIVEP3, HK3, HKDC1, HLA-DMB, HLA-E, HLA-F, HLX, HM13, HMGCS2, HMOX1, HNRNPUL1, HOXB4, HPCAL1, HPN, HPS5, HSBP1L1, HSD11B1, HSD17B6, HSD17B8, HSF2BP, HTT, HYOU1, ICAM2, ICOS, IFFO1, IFNG, IFT140, IFTAP, IGF2BP2, IGF2R, IGFBP5, IGFBP7, IGSF6, IGSF9, IKBKE, IKZF1, IKZF3, IL10RA, IL12RB2, IL17A, IL19, IL1R1, IL1R2, IL21R, IL23A, IL23R, IL27RA, IL2RA, IL2RB, IL4R, IL5, IL7R, ILRUN, IMMP2L, INA, INHBE, INPP4A, INPP4B, INSC, INSIG2, INTS6, IPCEF1, IQCN, IQGAP3, IQSEC1, IRAG1, IRAK2, IRAK3, IRF2, IRF4, IRF8, ISCU, ISG20, ITGA2B, ITGA9, ITGAE, ITGAL, ITGB2, ITGB7, ITK, ITM2C, ITPKB, ITPR2, ITPRID2, ITPRIP, ITSN1, JADE2, JAG1, JAK1, JAKMIP1, JAZF1, KALRN, KANK1, KATNAL1, KATNIP, KBTBD2, KCNA2, KCNB1, KCNC4, KCNH1, KCNH8, KCNJ10, KCNJ15, KCNJ6, KCNK10, KCNN3, KCNQ5, KCTD10, KCTD16, KCTD19, KDM2B, KDM4B, KDM6B, KIAA0513, KIAA0753, KIAA1614, KIAA1671, KIAA1958, KIAA2012, KIF13B, KIF17, KIF21A, KIF21B, KIF2A, KIF3B, KIF6, KIF9, KIN, KIRREL3, KL, KLF12, KLF13, KLF6, KLF7, KLHDC4, KLHL22, KLHL25, KLHL5, KLHL6, KLRD1, KPLCE, KRT17, KRT82, KRTAP1-5, KRTAP10-11, KSR1, KSR2, L2HGDH, L3MBTL3, L3MBTL4, LAMA2, LAMA3, LAPTM5, LARS1, LAX1, LBH, LCK, LCN8, LDLRAD3, LDLRAD4, LFNG, LGALS8, LGR4, LHFPL2, LHPP, LILRB1, LIM2, LIME1, LIMK1, LIMK2, LIMS1, LIN54, LIPC, LITAF, LMBR1, LMNB2, LMO4, LMO7, LMTK2, LONRF2, LPAR5, LPCAT1, LPGAT1, LPIN2, LPP, LRBA, LRCH1, LRFN2, LRMDA, LRP4, LRP5, LRP8, LRRC2, LRRC57, LRRC72, LRRK1, LRTM1, LSM4, LSP1, LTA, LTBP1, LTBR, LY9, LYN, LYSET, LZTFL1, MACF1, MACROD2, MACROH2A1, MAD1L1, MAEA, MALT1, MAML2, MAML3, MAN1B1, MAN1C1, MAN2B2, MAP1S, MAP2K5, MAP3K11, MAP3K13, MAP3K20, MAP4K2, MAP4K4, MAP4K5, MAP7, MAPK10, MAPK13, MAPK4, MAPK8IP3, MAPKAP1, MARCHF1, MARCHF10, MARCHF3, MARCHF6, MARCO, MARF1, MAST3, MAST4, MBD2, MBNL1, MBNL2, MBP, MCM2, MCOLN2, MCPH1, MCTP1, MCUB, ME3, MED12L, MED13L, MED15, MED24, MED26, MED9, MEGF6, MEI1, MEMO1, MEOX1, MESD, MET, METTL24, METTL9, MFAP4, MFAP5, MGA, MGAT3, MGAT4A, MGAT5, MGLL, MGRN1, MICAL2, MICALL1, MICU2, MIDEAS, MINDY1, MIX23, MLIP, MLLT1, MLLT10, MLXIP, MME, MMP20, MOB3B, MOGS, MOV10, MOXD1, MPEG1, MPRIP, MROH2B, MROH7, MRPS31, MRPS7, MRPS9, MS4A1, MS4A3, MS4A4A, MSI2, MST1, MTFP1, MTHFD1, MTHFD1L, MTMR4, MTMR7, MTRR, MTSS1, MTURN, MUC12, MUCL3, MXD1, MXRA7, MYB, MYH9, MYL12A, MYLK, MYO10, MYO18B, MYO1C, MYO1D, MYO3B, MYO5C, MYO6, MYOM2, N4BP2, NACC1, NACC2, NADK, NAMPT, NAPEPLD, NARS2, NAV2, NBPF20, NCALD, NCAM2, NCAPH, NCDN, NCK2, NCOA4, NCOA7, NDE1, NDRG1, NDRG3, NDST1, NDUFA11, NDUFB8, NEBL, NECTIN4, NEDD4L, NEDD9, NEIL2, NEK10, NEK11, NEK6, NEK7, NELFCD, NEMF, NEO1, NET1, NFATC1, NFATC2, NFATC3, NFIA, NFIC, NFIX, NFKB1, NGF, NHSL1, NIBAN1, NIBAN2, NIN, NINJ2, NIPAL3, NLK, NLRC5, NMBR, NMNAT3, NMT2, NMU, NOS1AP, NPC1, NPTX1, NR1H4, NR3C1, NR5A1, NRCAM, NREP, NSMCE1, NSUN5, NTRK2, NUCB2, NUGGC, NUP153, NUP155, NUP210, NUP214, NUTF2, OAS2, OCA2, OCSTAMP, OGA, OLFML1, OR13J1, OR1E2, OR6K2, OSBPL10, OSBPL5, OSBPL6, OSCAR, OSCP1, OTULIN, P4HA2, PA2G4, PACS1, PACSIN2, PADI4, PAFAH1B1, PAG1, PALD1, PALLD, PALM2AKAP2, PARN, PARP15, PARVB, PASK, PATL2, PAWR, PAX5, PBX1, PCBP4, PCCA, PCDH9, PCED1B, PCK2, PCMT1, PCYT1A, PDCD1, PDE11A, PDE4B, PDE4D, PDE6A, PDE7A, PDE8B, PDGFD, PDIA3, PDIA6, PDPR, PDXK, PDZD2, PEAK1, PEBP4, PECR, PEG10, PER3, PEX5L, PFKFB2, PGLYRP4, PGM1, PGM5, PGS1, PHACTR1, PHACTR4, PHC2, PHF11, PHF20, PHGR1, PHKG2, PHLDA3, PHLPP1, PHLPP2, PI16, PIEZO1, PIEZO2, PIGL, PIGT, PIK3AP1, PIK3C3, PIK3CD, PIK3CG, PIK3R5, PIK3R6, PIKFYVE, PIM1, PIP4K2A, PIP5K1C, PITPNA, PITPNM2, PIWIL3, PKD1L1, PKHD1L1, PLA2G4A, PLAA, PLAAT2, PLAAT3, PLAT, PLAU, PLCG2, PLCH1, PLCL2, PLCXD2, PLD3, PLEKHA1, PLEKHA6, PLEKHA7, PLEKHF1, PLEKHG1, PLEKHG3, PLGRKT, PLIN4, PLSCR3, PLXDC2, PLXNC1, PMEPA1, PMP22, PNOC, PNPLA1, PNPLA2, POFUT3, POFUT4, POLI, POLN, POR, POU2AF1, POU2F1, POU2F2, POU6F2, PPFIBP1, PPHLN1, PPM1G, PPP1CC, PPP1R14C, PPP1R16B, PPP1R1C, PPP2R3A, PPP2R5C, PPP3CA, PPP3CC, PPP4R1, PRAM1, PRDM1, PRDM16, PREX1, PRF1, PRKAR1B, PRKCA, PRKCB, PRKCE, PRKCH, PRKCQ, PRKCZ, PRKRIP1, PRLR, PROK1, PROM1, PRPH2, PRR5, PRR5L, PSCA, PSMA1, PSMB8, PSMB9, PSMF1, PSTPIP2, PTCRA, PTGIS, PTK2, PTK7, PTP4A1, PTPN18, PTPN6, PTPN7, PTPRA, PTPRC, PTPRCAP, PTPRJ, PTPRO, PTPRR, PTPRS, PVRIG, PYHIN1, QPCT, QTMAN, R3HCC1L, R3HDM4, RAB11FIP1, RAB11FIP5, RAB20, RAB30, RAB31, RAB8B, RABGAP1L, RAD21, RAD51B, RALBP1, RALGAPA2, RAPGEF1, RAPGEF3, RAPGEF4, RASA3, RASAL2, RASGEF1C, RASGRP1, RASSF3, RASSF5, RBFOX2, RBM39, RBM47, RBM4B, RBMS1, RBPJ, RBPMS, RBPMS2, RCAN2, RCAN3, RCL1, RCSD1, RECK, RELA, RELB, RERE, REV1, RFFL, RFTN1, RFTN2, RFX4, RGS10, RGS3, RGS6, RHBDD1, RHBDF2, RHOH, RIC1, RILPL1, RIN2, RIN3, RIPK4, RIPOR2, RLF, RNASE2, RNASEH2B, RNASET2, RNF145, RNF157, RNF170, RNF19A, RNF213, RNF220, RNF4, RNF43, RNF44, RNLS, ROCK2, RORA, RPA1, RPH3A, RPL39L, RPS15A, RPS6KA2, RPS6KA5, RPTOR, RRAGD, RREB1, RSAD2, RSBN1, RSU1, RTCB, RTF1, RTN4R, RTP5, RUFY4, RUNX1, RUNX3, RXRA, S100A5, S1PR1, SAA1, SAE1, SALL4, SAMD4A, SAMSN1, SART1, SBF2, SBK1, SBNO2, SCAF11, SCAF4, SCARB1, SCARB2, SCCPDH, SCFD2, SCLY, SCML4, SCN1A, SCNN1A, SDK2, SEC11C, SEC14L2, SEC16B, SEL1L3, SELPLG, SEMA3C, SEMA3F, SEMA4B, SEMA6B, SENP7, SEPTIN11, SEPTIN9, SERINC5, SERPINB7, SERPINF1, SERTAD3, SETBP1, SETD3, SEZ6L2, SFMBT2, SFSWAP, SFTPA1, SFTPD, SFXN1, SGCG, SGK3, SGMS1, SGMS2, SGPP1, SGSM2, SGTB, SH2B2, SH2B3, SH2D2A, SH2D3C, SH2D4B, SH3PXD2A, SH3PXD2B, SH3RF3, SH3TC1, SHANK2, SHBG, SHISA5, SHLD1, SHOC2, SIL1, SIPA1L2, SIPA1L3, SIRT2, SIT1, SKAP1, SLA, SLA2, SLAIN1, SLAMF7, SLAMF9, SLC10A1, SLC12A8, SLC15A4, SLC16A8, SLC18A1, SLC1A2, SLC22A13, SLC22A15, SLC22A23, SLC22A3, SLC22A4, SLC24A3, SLC25A13, SLC25A19, SLC25A26, SLC25A32, SLC25A33, SLC25A46, SLC25A48, SLC26A4, SLC26A8, SLC2A1, SLC2A5, SLC2A6, SLC34A1, SLC35F1, SLC35F3, SLC35H1, SLC39A1, SLC39A11, SLC3A2, SLC41A3, SLC44A1, SLC47A1, SLC49A3, SLC49A4, SLC51A, SLC52A3, SLC5A4, SLC6A12, SLC6A13, SLC7A5, SLC8A3, SLC9A2, SLC9A9, SLC9D1, SLCO2A1, SLCO3A1, SLFN12L, SLFNL1, SLIT3, SMAD3, SMAD6, SMCHD1, SMCO2, SMCO4, SMG6, SMIM15, SMIM35, SMOX, SMURF1, SMYD3, SNAP47, SND1, SNTB1, SNUPN, SNX11, SNX24, SNX27, SNX30, SNX8, SOCS2, SORCS2, SORL1, SOX13, SOX6, SP1, SP110, SP140, SP3, SPACA9, SPATA13, SPATA24, SPECC1, SPEN, SPG11, SPI1, SPIDR, SPIN1, SPINK2, SPIRE1, SPMIP4, SPON1, SPRED2, SPTB, SREBF2, SREK1IP1, SRGAP3, SRPK1, SRPK2, SRRM3, SSBP3, SSH2, SSH3, ST14, ST18, ST3GAL2, ST3GAL5, ST6GAL1, ST6GALNAC3, ST7, ST8SIA5, STAG3, STARD10, STARD13, STAT3, STAT5A, STAT6, STAU1, STC2, STEAP1B, STEAP3, STIM1, STIM2, STIMATE-MUSTN1, STIP1, STK10, STK17A, STK24, STK39, STK40, STMN3, STON1-GTF2A1L, STPG4, STX18, STX8, STXBP5, SUGCT, SULT1E1, SURF4, SV2B, SV2C, SVIL, SWT1, SYBU, SYN3, SYNDIG1, SYNE1, SYNPO, SYS1, SYT1, SYT16, SYT17, SYT2, SYT6, SYTL3, SYVN1, SZRD1, TAC3, TACC1, TACR1, TALDO1, TANGO6, TAOK3, TAP1, TAPBPL, TASOR, TBC1D1, TBC1D10C, TBC1D16, TBC1D19, TBC1D22A, TBC1D4, TBC1D5, TBC1D8, TBC1D9, TBCD, TBXA2R, TC2N, TCEA3, TCF3, TCF4, TCF7, TCF7L1, TCOF1, TEAD1, TECTA, TEKT1, TENM2, TENM4, TESK2, TET3, TEX264, TFCP2L1, TG, TGFBR2, TGFBR3, TGM5, TGM7, THADA, THBS1, THEMIS, THSD4, TIAM2, TIFA, TIFAB, TIGIT, TIMM10, TIMP2, TIMP4, TLE3, TLN2, TM7SF2, TM9SF2, TMC5, TMCC2, TMED10, TMEM108, TMEM109, TMEM123, TMEM163, TMEM217, TMEM243, TMEM265, TMEM266, TMEM65, TMEM88, TMEM8B, TMIGD3, TMPRSS15, TMPRSS4, TMPRSS6, TMTC1, TNF, TNFAIP3, TNFAIP8, TNFRSF13B, TNFRSF17, TNFRSF19, TNFRSF1B, TNFSF10, TNFSF12, TNFSF13, TNFSF14, TNFSF4, TNIK, TNIP1, TNIP3, TNS1, TNS3, TOX, TP53BP2, TPCN1, TPD52, TPD52L1, TPM4, TPST1, TRABD, TRAF3, TRAF3IP3, TRAF5, TRAM2, TRAPPC10, TRAPPC9, TRARG1, TRERF1, TRHDE, TRIM14, TRIM34, TRIM55, TRIM62, TRIM67, TRIM69, TRIO, TRPC4AP, TRPM5, TRPM6, TSHZ2, TSPAN16, TSPAN18, TSPAN31, TSPAN5, TSPEAR, TTC13, TTC19, TTC39C, TTC7A, TTC7B, TTC9, TTLL10, TTLL2, TUBG2, TUBGCP2, TVP23C-CDRT4, TXK, TXNDC11, TXNRD3, TYROBP, TYW1, UACA, UAP1, UBAC2, UBALD2, UBASH3A, UBASH3B, UBE2D2, UBE2E2, UBE2J2, UBE2K, UBE2N, UCK2, UGGT2, UGT8, UNC5B, UNKL, UPB1, UPF1, UPF3A, UQCC1, USP28, USP3, USP32, USP34, USP38, USP43, USP54, UST, UTRN, UXS1, VANGL1, VAT1, VAV2, VOPP1, VPREB1, VPS13B, VPS13C, VPS13D, VPS26B, VPS37B, VPS37C, VPS52, VRK1, VRK2, VRK3, VSIR, VWF, WBP2NL, WDFY2, WDR25, WDR41, WDR72, WDR73, WDR75, WDR88, WEE1, WNK2, WNT10B, WNT5B, WWOX, XBP1, XKR6, XPO5, XPO6, XXYLT1, XYLT1, YARS1, YEATS2, YIF1A, YPEL5, YTHDF2, YWHAE, ZAP70, ZBED3, ZBTB2, ZBTB20, ZBTB24, ZBTB25, ZBTB32, ZC3H12A, ZC3H12D, ZC3H14, ZC3H3, ZC3H7A, ZC3HC1, ZCCHC14, ZCCHC7, ZDHHC14, ZDHHC18, ZDHHC3, ZFAND3, ZFHX3, ZFP36, ZFP36L1, ZFP64, ZFPM2, ZFYVE28, ZHX2, ZMAT3, ZMIZ1, ZMYND10, ZNF175, ZNF212, ZNF277, ZNF292, ZNF335, ZNF341, ZNF346, ZNF362, ZNF366, ZNF385A, ZNF407, ZNF430, ZNF516, ZNF586, ZNF608, ZNF644, ZNF691, ZNF692, ZNF710, ZNF713, ZNF791, ZNF804A, ZNF843, ZNF853, ZNHIT6, ZNRF1, ZPBP2, ZSWIM6, ZSWIM9

Column: 13148_2021_1081_MOESM1_ESM.xlsx-ST4-Unnamed_1
Caption: the proportional WCCs of each sample, and the results were included as Additional file **1**  Additional file 1. Supplementary Tables
Genes (278): ACAD8, ACSF2, ADAMTS1, ADAMTS14, ADAP1, ADCY2, ADCY9, ADGRG1, AFG1L, AGO2, AHCYL2, AKNA, AMOTL1, ANXA5, ANXA6, AOC2, AP2A2, ARHGEF10, ARHGEF10L, ARID5B, ARMC8, ARRDC2, ARSB, ASXL2, ATG5, ATP11A, AUTS2, BABAM2, BATF, BCAP29, BICRA, BSN, BTLA, CAMSAP1, CANX, CCDC33, CCDC57, CCNA1, CD247, CD5, CDK6, CFAP92, CHD2, CLEC16A, CLIP1, CLMP, COPG1, CORO7-PAM16, CPLX2, CR2, CRB1, CRISPLD2, CSK, CTSG, CUTA, CWF19L1, CYTH1, DCN, DCPS, DCTN2, DENND10, DENND2D, DHX16, DIP2C, DNAI2, DNAI7, DNTT, DOK2, DSTN, DTX3, EIF4G3, EPS15L1, ESD, FAH, FAM149B1, FAM53B, FDX1, FEV, FGD3, FLYWCH1, FOXK1, FSIP1, FZR1, GARRE1, GFI1, GLI2, GMDS, GNA13, GNG7, GPR171, GPR176, GRM4, GUCY2D, HADH, HDAC4, HECA, HIPK4, HM13, HSD11B1, IL23A, INA, INHBE, INPP4A, IQCN, IRAK3, IRF8, ITGAL, ITGB2, ITPKB, ITSN1, JAZF1, KCNJ10, KIAA1671, KIF17, KIN, KLF12, KLHL22, LAPTM5, LBH, LCK, LDLRAD4, LIME1, LMTK2, LPAR5, LRBA, LRRC57, LRRC72, LY9, LZTFL1, MAN1C1, MAP1S, MAP7, MAPK13, MAPK8IP3, MED24, MOB3B, MRPS7, MS4A1, MS4A3, MTHFD1L, MTMR4, MTURN, MYB, MYO1C, MYO1D, NACC2, NADK, NCK2, NDUFA11, NEBL, NEMF, NFATC1, NFATC2, NFIX, NIBAN1, NINJ2, NPC1, NPTX1, NR1H4, NUP155, OGA, PALD1, PALLD, PBX1, PCBP4, PCDH9, PDCD1, PDE6A, PDE8B, PDPR, PFKFB2, PGS1, PHKG2, PIK3CG, PIM1, PIP5K1C, PITPNM2, PKHD1L1, PLD3, POR, PRKCB, PRKCE, PROM1, PSCA, PSMB8, PTPN18, PTPN7, PTPRCAP, PTPRO, RAPGEF1, RBMS1, RECK, RIPOR2, RNF43, ROCK2, RORA, RPTOR, RUNX1, RUNX3, S100A5, SART1, SCML4, SEL1L3, SEMA3F, SEPTIN9, SETBP1, SH2D3C, SH3PXD2A, SIT1, SLA2, SLC22A15, SLC51A, SLC5A4, SMIM15, SPIDR, SPIRE1, SPMIP4, SPRED2, SREBF2, SRPK1, ST18, ST3GAL2, ST6GAL1, STAG3, STC2, STXBP5, SYT2, TAP1, TBC1D22A, TC2N, TCF3, TEAD1, TENM4, THEMIS, TIMP2, TLE3, TMEM109, TMEM123, TMEM217, TMEM88, TMIGD3, TNFAIP8, TNFSF12, TNIP3, TNS1, TNS3, TPST1, TRABD, TRIM62, TRIM67, TRPC4AP, TVP23C-CDRT4, UACA, UAP1, UBAC2, UBE2J2, UNKL, UPF1, UPF3A, USP34, UTRN, VANGL1, VPREB1, VPS13D, VPS37B, VPS37C, WDR88, YARS1, YEATS2, ZBTB2, ZC3HC1, ZDHHC3, ZFP36L1, ZFP64, ZHX2, ZNF335, ZNF710, ZNF843

Column: 13148_2021_1081_MOESM1_ESM.xlsx-ST8-Unnamed_1
Caption: the proportional WCCs of each sample, and the results were included as Additional file **1**  Additional file 1. Supplementary Tables
Genes (8): ARID5B, HDAC4, ITGAL, LY9, PBX1, PIM1, RUNX3, SEPTIN9

Column: 13148_2021_1081_MOESM1_ESM.xlsx-ST12-Unnamed_1
Caption: the proportional WCCs of each sample, and the results were included as Additional file **1**  Additional file 1. Supplementary Tables
Genes (632): ABCA9, ABLIM1, ACAD8, ACVRL1, ADAD2, ADAM10, ADAM30, ADAMTS1, ADAMTS14, ADAP1, ADCY2, ADCY9, ADGRG1, ADIPOR2, AGO2, AK5, AKAP13, AKNA, ALDH4A1, AMOTL1, ANAPC16, ANKRD11, ANKRD55, ANO7, ANTKMT, AOC2, ARHGAP15, ARHGAP24, ARHGAP31, ARHGEF10, ARHGEF10L, ARHGEF3, ARID3A, ARMH3, ARRDC2, ARSG, ASAP3, ASGR2, ASH2L, ASXL2, ATG5, ATP11A, ATP2C1, AUH, BABAM2, BAIAP2, BATF, BAZ2B, BCAP29, BCAT1, BCL11A, BCL2, BICRA, BLM, BSN, BTLA, C2orf42, C3orf22, C8orf34, CACNA2D2, CALD1, CALR, CAMKK2, CARD11, CAST, CBS, CCBE1, CCDC33, CCDC88B, CCDC93, CD247, CD320, CD44, CD5, CD81, CDH1, CDK11B, CDKAL1, CDKN1A, CEBPE, CELF2, CEP350, CEP63, CFAP92, CHCHD6, CHD2, CHP1, CHST11, CHUK, CLDN1, CLEC16A, CLEC7A, CLMP, CMIP, COL11A1, COL12A1, COL17A1, COL23A1, COPG1, CORO7-PAM16, CPA1, CPLX2, CREM, CRISPLD2, CRLF3, CRYAA, CRYBG3, CRYL1, CS, CSF3R, CSK, CSTA, CTBP2, CTDSPL, CTNNBL1, CUX1, CWF19L1, CYTH1, DAAM1, DAGLB, DAND5, DAZAP1, DCDC2C, DCTN2, DEDD2, DENND2D, DHX16, DIP2B, DIP2C, DISC1, DNAH17, DNAI2, DNAJC18, DNTT, DOCK2, DOK1, DPH5, DSE, DSTN, DSTYK, DTWD2, DTX3, DUSP3, EEF1AKMT2, EHD1, EHMT1, EIF3A, EIF3H, EIF4G3, ELMO3, EMID1, EML4, ENOX1, ENPP3, ERGIC1, ERI1, ERICH1, ERLIN1, ESM1, ETNK1, ETV6, EXOC4, F12, FAH, FAM120B, FAM168A, FAM193B, FAM53B, FBXL17, FBXO11, FBXO8, FCAR, FCGR2A, FDX1, FER1L5, FGD3, FGD4, FGD5, FHIT, FKBP5, FKRP, FLT3, FLYWCH1, FNIP1, FOXK1, FPR2, FRY, FYN, FZR1, GABPB1, GARRE1, GAS7, GDPD3, GFI1, GGT6, GLB1, GLI2, GLYCTK, GMDS, GNA13, GNAO1, GNG7, GON4L, GPR171, GPR183, GPR68, GRAMD1B, GRK2, GUCD1, HADH, HCAR3, HDAC4, HECA, HECTD2, HIPK3, HIPK4, HIRIP3, HM13, HMGCR, HPS4, HRH4, HSD11B1, HTRA4, IDH2, IFIH1, IFNGR2, IGF1R, IGF2BP3, IL17RA, IL18R1, IL23A, IL7R, INA, INHBE, INPP4A, INTS15, INTS3, IPCEF1, IQCE, IQCN, IRAK3, IRF8, ITGA1, ITGAL, ITGB2, ITPKB, JAK3, JAZF1, KATNIP, KCNE1, KCNJ10, KCNJ15, KIAA0040, KIAA0513, KIAA1671, KIAA1958, KIF13A, KIF17, KLF12, KLHL6, KMT2E, LBH, LCK, LDLRAD4, LGALS12, LGR5, LIME1, LMTK2, LPP, LRBA, LRP2, LRRC41, LRRC57, LRRC72, LSP1, LTA, LY9, LYPD4, LYSET, LZTFL1, MACO1, MAD1L1, MAEA, MAGI1, MAN1A1, MAN1C1, MAP2K6, MAP3K2, MAP3K20, MAP3K5, MAPK8IP3, MARCHF7, MBP, MCF2L2, MCM2, ME1, MED24, MEP1A, MERTK, MFAP3, MGRN1, MIA2, MIDEAS, MIER2, MME, MOB3B, MOGAT1, MPZL1, MRPL1, MRPL3, MS4A1, MS4A3, MS4A4A, MSH6, MSRB3, MTHFD1L, MTURN, MYB, MYO18A, MYO1C, MYO5A, MYO9B, NACC2, NARF, NBAS, NCBP3, NCEH1, NCK2, NCOR2, NDUFA10, NDUFA11, NEBL, NEMF, NFATC1, NFATC2, NFIC, NINJ2, NLRC4, NOS1AP, NOTCH4, NOX5, NPC1, NR1H4, NR5A2, NRF1, NSD2, NUDT5, NUP155, OLR1, OR4N5, OSCP1, PALD1, PALLD, PATL2, PBRM1, PBX1, PBX3, PCBP4, PCDH12, PCK2, PDE4B, PDE6A, PDE8B, PELI2, PFKFB2, PHACTR2, PHLPP1, PIGU, PIGY, PIK3CG, PIM1, PIP5K1C, PITPNM2, PLA2G5, PLBD2, PLCB1, PLCXD2, PLD1, PLD3, PLEKHG5, PLIN4, PNKD, POR, PPA2, PPARG, PPP1R12B, PPP1R1B, PPP1R2, PPP3CA, PRAG1, PRDM1, PRKCB, PRKCZ, PROM1, PRRC2B, PRSS8, PRX, PSCA, PSMB8, PTGIR, PTPRCAP, PTPRJ, PTPRM, PTPRO, PUM1, PYY, QDPR, QPCT, RAB11FIP3, RAB2A, RAB5IF, RABGEF1, RAD50, RAP1GAP2, RAPGEF1, RAPGEF6, RAPSN, RARA, RASGRP4, RBBP5, RBL1, RBMS1, RBSN, RCAN1, RCBTB2, RCSD1, REL, REV3L, RFFL, RFX3, RFX7, RIN3, RIPOR2, RIPOR3, RNASEH2B, RNF103, RNF114, RNF144A, RNF166, RNF43, RNH1, ROCK2, RPN1, RPS6KA2, RPTOR, RREB1, RTN4, RTP5, RUNX1, RUNX3, RUVBL1, RXRA, S100A11, S100A5, S100P, SAMD4A, SART1, SBNO2, SCAPER, SCCPDH, SCML4, SCRIB, SEC14L2, SEC23B, SEMA3F, SEMA4D, SENP1, SEPTIN9, SERGEF, SERINC2, SETBP1, SETDB1, SGK1, SH2D3C, SH3BP5, SH3PXD2A, SIRPB1, SLA2, SLC12A6, SLC20A2, SLC22A15, SLC22A23, SLC25A26, SLC35E2B, SLC45A4, SLC46A3, SLC51A, SLC5A4, SLC60A1, SLC9D1, SLF1, SLX4IP, SMARCA2, SNAPC5, SNUPN, SNX14, SNX29, SOBP, SOCS3, SOX13, SPATA31G1, SPEF2, SPI1, SPIDR, SPIRE1, SPMIP2, SPMIP4, SPTLC2, SREBF1, SREBF2, SRPK1, SSBP3, ST18, ST3GAL3, ST3GAL4, ST6GAL1, STAG3, STARD3, STAT3, STC2, STIMATE-MUSTN1, STK24, STK39, SULT1E1, SWAP70, SYNJ2, SYT2, SZT2, TAP1, TBC1D22A, TBCD, TC2N, TCAP, TCF12, TCF3, TCF7L2, TDP1, TEAD1, TENT5B, TGOLN2, THEMIS, TIMP2, TLE1, TLE3, TM4SF20, TMED10, TMEM109, TMEM123, TMEM204, TMEM207, TMEM217, TMEM63A, TMEM88, TMIGD3, TMOD3, TMX1, TNFAIP6, TNFSF12, TNFSF14, TNIP3, TNK2, TNS1, TP63, TPCN2, TPD52, TPST1, TRABD, TRAF5, TRAPPC6A, TRIM27, TRIM38, TRIM39, TRIM62, TRIM67, TRPC4AP, TSKU, TSLP, TSPAN14, TSPAN18, TTC32, TVP23C-CDRT4, TXK, UAP1, UBAC2, UBE2T, UBE3C, UIMC1, USP25, USP34, UTRN, VAMP1, VANGL1, VAV1, VEPH1, VGLL4, VMP1, VPREB1, VPS13D, VPS37C, VPS53, VRK2, VWA8, WDFY1, WDHD1, WDR20, WDR25, WDR45B, WDR88, XPC, XXYLT1, YAF2, YARS1, YEATS2, YPEL5, ZBTB16, ZBTB2, ZC3HAV1, ZC3HC1, ZCCHC24, ZDHHC2, ZDHHC3, ZEB2, ZFP36L1, ZFR, ZFYVE28, ZHX2, ZNF683, ZNF689, ZNF710, ZNF843, ZNF853, ZNRF2
